Source: Rummagene, which extracts columns of genes from supplementary tables. Genes are given as human symbols even where the study used another organism, and not in the table's order.

Genes (10): EIF4B, ELAVL1, FUS, KHSRP, MBNL1, NONO, RBMX, SRSF1, SRSF10, SRSF9
Column: pone.0154134.s008.docx-0-RBPs
Caption: as strong candidate RBPs for the selective translocation of cellular miRNAs into exosome cargos (**S2 Table**)  Predicted RBPs specific for exosome-dominant miRNAs or donor human T cell-dominant miRNAs.Exosome-dominant miRNA-specific RBPs were predicted by using RBPDB database.(DOCX)  Click here for additional data file

Paper: PMC4839687
